Paper: PMC7710275
Source: Rummagene, which extracts columns of genes from supplementary tables. Genes are given as human symbols even where the study used another organism, and not in the table's order.

Column: jciinsight-5-141832-s133.xlsx-Sheet2-Gene_ID
Caption: supplemental Table 3
Genes (1507): CDKN3 CDC42EP3 PLET1 SLC26A9 LIF PSD2 ATP10D KLHL33 ANK2 PODNL1 PCDH7 NR1D2 CHRNA4 KRT17 PPP1R14C NXPE3 WIPF3 CREB3L1 NR1H3 PREX1 TNNI2 ETS1 PTCH1 INPP4B PTPN5 RFTN2 COL6A2 ARHGEF39 RCAN2 P2RX2 PRIMA1 IDI1 ECSIT MEIS3 PLSCR4 BICRAL IGFBP3 SPOCK2 CCDC171 BAG2 KIF4A P3H2 CFI SH3BGR MYO1F DUSP8 PREX2 CDKN1A RASGEF1B CHDH ADCY4 METTL27 DGAT2 MLLT3 ALOX5AP GRAMD1B MAPK13 CMA1 SHD HSPA1A IL27RA ZFP57 TGM1 RFX3 REEP2 BOLA3 ST3GAL6 LPP CRISPLD1 GRIA1 PDE8B BBS9 GATM RNF125 TMIE SVEP1 GGT5 P2RY14 FOCAD ITGB6 PCMTD2 RPP25 SFTPD FAM13A ACOD1 CACHD1 BASP1 HDDC2 TRABD2B SNPH RPS6KA5 WAS KCND2 SYK PTGIS FBXL16 GABARAPL1 RTN2 GPBAR1 NLRC3 TCEAL3 CD37 DHX29 SMIM22 ORM1 CAMK2A PTPN7 KLHDC7A FREM1 SLC36A2 STBD1 SLC26A7 HLX SGTB RASIP1 HRK CHST8 ASB2 SACK1D ADM ANLN AFAP1L2 FBXO44 SPRED3 CXCL14 ATP6V0D2 RNF144A TRDN ITGA5 SEL1L3 SYN2 PTGDS GIMAP4 CTSW NMUR2 TMEM158 NPTX1 AQP8 CKAP2L ASPG MMRN2 RAB6B ZFPM2 CLEC1A AMOT ACTG2 KNG1 SRD5A1 TBC1D4 RORB AMBP TXNDC16 NXNL2 CEBPB RASGEF1A GRIA4 PNP DEFB1 TUB SLC16A7 EBF1 HACD1 EYA2 ASIC2 TAMALIN CALCA COL6A1 PLLP NPTX2 ARAP3 TMEM102 IL2RG UQCC2 UPP1 POLE2 ST8SIA4 DEPTOR PDE4B TEX2 DSC2 GDF7 LGR6 TMEM151A AOX1 CKM PEX5L LCN2 CALB1 PCBD1 KCNG1 SPACA7 SLC12A3 BOP1 KCNE3 BFSP1 SLC39A2 KHK ITIH5 ROR2 CXCR3 CHST13 PODXL2 CLDN1 TCF4 RAB33A SGCA ARHGAP25 LRRN3 PER3 GIMAP1 SCARB1 CKAP2 LRRC17 KLF15 WFDC13 NR1D1 ARHGAP6 GNG12 GARNL3 MYOCD TTC39A EVA1A FCGBP DUSP26 RAB39B B3GNT5 TPM1 CCN2 NMNAT2 GPRC5B GSTA4 BCL9 CPXM2 BDH1 MTTP GSTO1 SLC5A8 CPA6 LAG3 DRC2 CCDC170 SLC5A9 CLK1 CAMKK1 HMGCS2 PPARGC1B PTPRR TFAP2C VPS37D HOXB9 FOXQ1 GRP ADAMDEC1 MSI1 FAM124A PADI4 CLDN8 PRRT2 GAS1 ATG9B STAT5A CHST4 BAZ1A NFASC CRIP1 PXMP2 MOXD1 IL4R SNTA1 PDE5A CD93 CACNA1G SEMA4G FBN2 TMSB15A HSBP1L1 OTUB2 GPM6A CASQ1 ITM2A EFNB3 DMKN TRPV2 SLC8A2 IL17B BACH2 PARVG C3 COL23A1 RASGRF1 HHEX FLI1 COL5A1 BBC3 SCRN1 RGS4 ASPA GDPD3 GPR162 CERS3 BDH2 DGKH HIGD1A PCP4L1 KPNA2 NHERF1 MAP7D2 CENPN TEKT4 CLNK GREB1 THNSL2 TMEM97 ANPEP RNF186 GRAP2 GRAP HSPA1B KIF5C SCG5 ARSI ALDOB P2RX5 TSPEAR DOCK10 ALOX15 LOXL1 CX3CR1 HR CAMK1G HEY1 TMEM70 MEGF6 KLHDC1 FGD5 FAM3B LRRC10B MSC NRIP2 MOGAT1 ANXA1 IQGAP3 TROAP STX18 CXCL17 SLC4A4 GALNT18 RNF183 C2CD4A ATP1A1 UPK2 CEBPA RPL30 UCHL3 GUCY1A1 UPK1B GPC6 OGDHL GJB6 NOTUM PNPLA7 SLC13A2 DNAH1 TMEM38B F13A1 DCLK1 DYNC2I1 CCDC163 TUBA8 ATP5MC1 SLC40A1 HGFAC SULT1A1 MAPK15 NDUFA12 PPP2R2C EEA1 CCL28 F2R MUC20 GALNT16 CAMK2N2 PPP2R2B VIPR2 SLC12A6 CHPT1 ITGA9 CDH4 BCHE DLG2 SCML4 TRD SLC22A3 SCARF1 NFKBIA HAUS8 TNFRSF9 FABP4 PLA2G10 MAP6 MMP11 CACNA2D3 KAZN SDK2 PODN ZBTB16 IRS2 ZMAT3 LMNTD1 THRSP SFRP2 ANO9 SHISA2 RIMS3 SELENOP MED24 ARHGAP20 CDH13 INPP5J GCNT4 LGALS7 MYCT1 CPZ SLC1A3 TBX6 VWF CCDC3 PNO1 ANKRD46 CORO6 ZIC5 MRS2 CPSF4L TMEM140 SUSD4 KRT7 PRC1 FABP5 SERPINE1 POPDC2 NIPAL4 ARHGAP30 SELPLG SLC27A1 XK CSPG5 FOXP1 ADGRL4 GIMAP5 A2M GRAMD1C ZSWIM4 BACE2 ORC1 ORM2 INMT PORCN B4GALT5 CAMK2N1 CXCL1 IL17RB MAML3 MTHFD2 BST2 BCL3 FXYD4 HSPB7 TEK MFNG MFAP3L HOXD4 ILK LAT FAM3D SLC10A2 ADSS1 DHRS9 INSR VDR GPR137B RTL3 MUC4 TMPRSS13 HEY2 SRXN1 MAL2 ADGRG6 HSPA12A SPC25 OLFML2A COCH MBOAT2 GCK SHCBP1 SKAP1 LEPR MZB1 LRTM2 IQGAP2 FOXO3 NOCT FOXC1 ACCS SCN2B EXOC3L2 TJP1 MSRB1 CLEC11A AGO4 GPR176 NDP SLC16A14 MEDAG MTCL1 MAP2 PDLIM7 UNG FGA VSIG2 BEGAIN ACTB FGF1 GNPDA1 GLRB HIF1A ATP10B CD2 AMDHD1 SPECC1 RETREG1 MFSD2A PPP1R14D CTPS1 PTPRB SHISA4 TGM2 NUDT19 RADIL SORBS1 CITED2 PTGES2 SLC16A11 NCEH1 PERP ACTA2 ALCAM SLMAP DEPDC7 SOWAHC ALB SCEL IL36B COL4A6 SLC5A1 SPON2 GLIPR2 HP UNC5CL GPRASP1 DYSF ATOSA KRT10 LDLR CELF4 KLHL3 PHYHD1 BNIPL IER3 IGFBP2 SFXN4 SRGAP1 PROCR FMO2 SEC14L2 HDHD3 DNAJB5 KCNH2 RGS22 ADORA2A COL1A1 PPEF2 SYNE4 KRT20 EPS8L1 RFNG TTC7A GPR83 FHL2 HGF PLEKHB2 PRRG3 FUT9 KCNMB1 CIPC ALG3 SATB1 MAPK11 ADAMTS1 FZD8 EGLN3 MPEG1 CFTR ID4 LRAT SLC34A2 SEPTIN4 KIF27 AMPD3 ARHGEF6 YPEL4 TPM2 CLIP3 ACTC1 ABHD3 RRAS2 RTN1 ADAM12 TLR2 PDE2A MSLN CNGB1 TRIM63 GPSM1 PAPLN PINX1 GMPPB RBP7 MYZAP GATA5 TSPAN13 SLC17A9 PDE4C KLHL24 MEF2A COL4A4 PAMR1 OLFML2B ADD2 ISOC1 SLC38A4 CNN1 CBX7 LAMA3 FGF2 SLC47A2 OSR2 MNMIP1 SEMA6A DIO2 TCP11L2 USP2 SNED1 PLCH1 PSCA MAOB INHBB TIE1 FGG GRAMD2B MLPH FERMT1 RND3 CFAP251 CD3E ITK LPIN1 HAPLN2 SLC30A2 RECK KLF2 SLC4A9 TINAGL1 GOLPH3 NCALD DHTKD1 RNASE1 SHE TENM3 TGFA APELA MUC1 CHODL ATP13A4 SPP1 LAMC2 CEP250 CTSF EGFL6 NSUN7 CHRNB1 IGFBP5 ALPK1 PTPRC DMRTA1 TSPAN33 GALNT15 ITGA11 TAL1 NEIL2 CEP55 AK1 PDGFD SPRR2F GRK3 MASP1 LDB3 HAS2 SLA ASPN TMEM108 CHEK1 SNRPF PDK4 GABBR1 POSTN PAG1 HEPH MMP17 BARD1 PF4 NUDT4 GNB4 PEG10 GAB1 ACSL6 FYB1 AUTS2 NME1 CKB AGTR2 SLC6A17 LEF1 RSPO3 LCORL NEXN ELL3 HEXB FKBP14 PRXL2C TMEM141 KBTBD11 SEMA6C RAB32 ELF5 RBPMS2 AOC3 CHRDL1 PPP1R16B LMOD1 SLC39A10 TLCD5 CCDC57 SASH3 DAAM2 UBE2F STMND1 INHBA ACKR1 NGFR TNFRSF12A PGLYRP1 SMARCA1 FAM181B HAL PCDH17 SERPINA9 CRISPLD2 MSX2 RAD18 LRRC3 GOLT1A DPP6 ALDH1L2 PAQR7 KCNT2 DOCK2 ILDR1 LAMC3 TTC39C DAPK2 CXCL5 LUM RFLNA ACTA1 CYP4B1 SLC26A11 WSCD1 SLPI IFNE NOVA1 ROBO2 GGH CALML3 MICALL2 MYO18B ADAMTS2 RALY CCL2 PTCH2 TSPAN11 EXD2 AEN TRMT61A CCDC92 RAB36 NDUFAF5 MBD4 SEMA3G OVGP1 SLC9B2 CREBRF ADAMTS3 SLC25A5 L1CAM APOH RNASEL PRXL2A NOXA1 FBXL20 CCNE1 IL13RA2 HTRA1 P4HA3 NDUFA11 DOCK6 SLC11A1 PRCP CRABP2 FGF10 TBKBP1 TUBB6 NOG CALCOCO1 KANK3 LNX2 S1PR1 RUNX3 ATP2B2 MOGAT2 RSPH1 GPR45 RNASE6 TGFB1I1 TBC1D10C SCARA5 THBS4 ZAP70 HSPB2 CDR2 CP RTN4IP1 KIF1A RAB27A ROBO4 CD83 PCSK6 ESAM C1QTNF2 SLC6A15 TSPAN1 FGF9 CDH6 DBI VPS13B PLBD1 OBP2A SH2D2A CCND1 IP6K1 FN1 MEST CBS BHLHE40 TBC1D8 ABCA6 TUBB4A PTGS1 CYSTM1 PDGFRA UGP2 CD163L1 CLEC14A S100PBP IL2RB PGA5 EDNRB DACT1 IGDCC4 CYP46A1 TSTD3P ADGRF5 NRN1 ZXDC RHEBL1 LTF PLD1 COL9A2 SESN1 JCHAIN KCNK3 ZC3H12A CXCR4 GRID1 HLF PPARA CLMN TRPC3 NPAS4 CCNA2 DDO TSHZ2 CRMP1 MYRF TENM4 GSDMA CYP27A1 ALDOC RRP12 TNNT2 PITPNM3 CRLF1 CCR1 UPK3BL1 MAFF IL36A JPH2 TMEM204 CHST15 PRSS35 CELA1 SGSM1 GPRASP2 TBX21 ABLIM1 FLT3 SPTLC3 PTGFRN SH3RF2 PHLDA3 GJB4 KCNJ2 MAGI1 CHP2 PLEKHN1 RNF180 LIPG LIG4 SCN4B CPA3 MXI1 RNASE4 EFHD1 SLC6A4 AOC1 HK2 FOXO6 SERPINI1 SPSB4 WNT6 RAB17 PKP2 PERM1 KLF4 WNT9A IL34 PLSCR1 CYP2E1 CLDN5 AKIRIN1 LBP NR1I4 ERG GRHL2 SCN7A MCHR1 RASSF4 MRPL20 PADI2 AXIN2 PSAT1 ADAMTS17 APOE PRUNE2 ISG20 MYBPC1 ANGPTL2 ADAM8 USP13 TTR PRSS22 NPPA CLEC7A SMPD3 SEMA3A B3GNT6 GABRP PRKAR1B SGK1 LAD1 WNT16 ARSJ HMGA1 RDH5 IGF1 PXDC1 DPP4 CYP1B1 PRELID2 TNC BIN2 PIK3R6 ITGA10 SSX2IP SAMD3 ADGRG2 CCBE1 COL22A1 ADCYAP1R1 FHDC1 MTURN STMN4 MYO3B EPHA4 CCL7 DSTN KLK1 WNT7B HOGA1 BLK GNAZ FBP1 ADAM33 VILL LZTS3 CD14 THSD4 TSC22D3 KIZ LMNA BCL2L11 GIMAP8 VPREB3 ERICH3 TDO2 SEMA4A DCXR LGALS1 SULF2 PIK3CD NAAA KRT12 MYLK SERINC5 SLC7A11 PARVB RIN2 CCN4 FUT2 LRRC8B ME2 OPTC BDKRB2 CDH5 DPYSL4 APOD SLC29A1 SLC28A3 CNP TAGLN CD3D UPK3B CYCS MTERF4 DIO3 AQP11 SPC24 PLEKHD1 ATP1A2 CIITA H4C14 VIPR1 GJB2 TLNRD1 ALDH1A1 IL17RD ENPP2 HDAC5 SACK1E PHACTR2 ZSCAN18 ACOT7 FXYD7 FLNB SLC2A4 ROBO1 CEP85 PGF DES MYB ART5 GALNT17 HSPB1 ARRB1 HPX PEMT ASPM ACTN1 EOMES TXNIP LMBR1L PDGFRB PRTG UQCRQ GJB5 SYNM LTB DKK3 BNC1 MELTF PADI1 CD7 FN3K PIR RAMP3 DPYSL5 MINDY4 STARD9 NOVA2 PGLYRP2 H4C8 IGSF9B ZNF112 CCM2L MYL9 ANK1 GFPT2 MLXIPL CGREF1 RASD1 CD38 TNFRSF14 SPRR1A SERTAD4 TMPRSS11A RGS20 PLTP CLVS2 TMEM255B ELN CDC14A PCOLCE2 USP11 PPP1R1B KCNG4 ACAP1 GRB14 GCNT3 RAN SOCS2 NRXN2 CHST11 DMPK MRGPRF NUP210 GTSE1 JADE1 GLOD5 CARMIL3 NSG2 RASAL3 LARP6 FGFR4 CYP11A1 SLC16A1 LPCAT2 SLITRK3 CFB SGCD ACP1 FSTL4 ABCA1 PPM1J CDKL1 APOA2 MSMO1 CLDN11 CDC14B MUSTN1 SASH1 RNF112 ECT2 CECR2 PPP1R12B PLCB2 TRIB2 ABTB1 HDC HCAR1 TSPAN2 GIMAP6 NUP93 GPS1 FMNL1 TEAD2 SYT15 MYBPC2 NEGR1 SLC7A2 SLC10A6 ANXA2 RUNX2 TMEM191C SCIN NELL1 CDH11 CCDC134 FBLN1 MAPK4 SOX7 PRSS23 OGN POPDC1 SLC38A1 PLAU PPFIA2 CPT1B FHL1 IL33 KDR QRSL1 HVCN1 RBP4 LARP1B ADRA2A ADHFE1 CD109 PEAR1 NACAD ENTPD3 SLC25A27 MMP28 CCNG2 ALAD TTPA VSTM5 COL5A3 TBX2 RASGRP1 ADAMTS10 HEG1 ARHGAP15 IGF1R VTN FAM107B PPFIBP2 BCL6B REXO2 APOA1 OLFM1 AKAP8L FCHO1 CLEC9A LYPD6 PYCARD NRTN SLC16A12 PPP1R3B WDFY4 PIK3R5 SH2D4B NUF2 ITGA7 STAC2 TMEM40 WDR45 MYLIP HCRTR1 KCNE4 TCEAL5 ELF3 KLF11 CARMIL1 CD74 ITGB7 MARK1 ALPL MYADM ANO1 CD3G CYP1A1 ABCC9 CASQ2 ESYT3 NTN4 EXOC3L1 FXYD3 RAB40B CNNM3 RCSD1 SLC2A9 SLC41A2 SPO11 FOXS1 PGM5 SLC25A48 CEND1 FAM171A1 IDH3A TMEM44 SLC5A11 CRYAB SLC19A3 P4HA2 ILDR2 RCC1 PBK TMEM100 NALCN EHF ALDH6A1 HDAC11 TIPE3 MX1 ADAM11 NLRP6 SLCO5A1 STC2 TLN2 RHOBTB2 COL18A1 CTSB MAD2L1 LOXL2 SH2D3C SLC46A3 MROH7 SLC13A5 GDF15 RGS11 GMDS DPYD HDAC9 PECAM1 TAC1 MCF2L CSRP1 BCAT1 ITGAX HMMR FST CSF3 COL24A1 POFUT3 TEF ADCY5 C1QTNF7 SHROOM4 LETM2 SLC25A25 SQLE CCDC110 DNAJC28 GPR155 DUSP4 PRDM1 DACT2 TST TENT5B KLHL12 ARHGEF26 ANGPT2 SLC43A1 ANKRD44 LRRC75B ANXA6 COL6A3 PTPRO HYAL1 CBX2 S100A7A EMCN NAPSA RNF128 SLC44A3 CCDC28A CDH3 LAMA2 KCNIP2 LRRC59 FLNC YPEL3 RDH12 ARHGAP8 PRKAR2A CDH24 TNXB TPSAB1 PCSK5 XPR1 ADRA1A LARS2 SLCO2B1 ELF4 SLC46A2 JPH4 TIFA APCDD1 ACY3 FMO5 DHCR24 PSRC1 CD36 BRDT GTF2F2 PHF21A PRELID3B MYO7A SMTN DERL3 DZANK1 LGALS4 BPIFB1 BMP7 GGT6 GADD45G TMTC4 STRA6 VCL HEYL CYP26B1 SYNPO2 BNC2 FBXL22 ABCG1 ITGB2 UNC80 SPN CALD1 TEX15 ATP2C2 ENTREP2 ADCY2 KHDRBS3 LRRN4 BMF LDHA ABCG2 SMIM1 LHFPL2 BZW2 RRM2 SYT8 PIEZO2 ADCY7 BYSL FOSB TOX3 TRPV4 ADAP2 TRARG1 TMEM62 PPA1 MAP3K7CL OAT KCNS3 GATA6 CLDN7 S1PR4 NMB SP4 HCLS1 DKK2 IGF2 BICD1 NDRG1 BMX CALCRL MMP7 GPC4 NLRC5 RNF150 PDLIM3 CALHM5 PDLIM2 SLC9A2 PRRX1 PMVK PAQR8 FOS GPX1 SPRR2G SLC27A6 CAVIN3 CD96 SRPX RIMKLA TENT5C CBFA2T3 TXK SFI1 KCNF1 OXTR SLC2A6 ACSS3 RIPK3 XCL1 KIF21B

Column: jciinsight-5-141832-s135.xlsx-Sheet1-Upstream_Regulator
Caption: supplemental Table 5
Genes (1227): ASXL2 FBN1 SGCG ISX LGALS8 GCG MRTFA SKP2 AEBP1 PPBP USF2 MGP ANPEP BCL6 NFKBIB TSC22D3 NR5A2 IL6ST STAT6 SLC9A3 RRP1B WNT1 TASP1 ERBB2 SNAI2 MET ELK1 PROX1 SMO TCF7L2 AZGP1 NFIX CDKN1A SLC39A4 RGS10 TET2 SF1 ELF2 ADIPOQ CSF1 FOXO4 LEPR MSTN AGO4 NAP1L1 KDM5B RABL6 NFKBIE SUMO2 PIAS1 SLA MAP2K2 SPHK1 AVP TGFB1 LY6K ACTA2 BNIP3L KIT ID2 NCOA2 MEMO1 IL2RG DSP ZBTB17 AHR NEUROG1 NME1 NUPR1 CUX1 ODC1 NRAS CRH COLQ MME PPIF SERPINH1 IKBKG ATP8B1 S1PR3 ERVW-1 KNG1 CDK2AP1 NELFB GDF15 PRNP PGF NEDD9 LIF F2R BCL11B EID2 IRS2 SHOX2 SRD5A1 CYP11B2 TRPS1 ANGPT2 ASXL1 NR4A1 E2F8 ZFHX3 THRAP3 STK25 ADAMTS12 INHA GNB2 NOTCH2 FGFR1 MDK VCAN SOX9 ELF4 TP53 LSP1 RUNX3 ZMPSTE24 MYOCD SNW1 NR0B2 CBX5 SHC1 ERN1 ZXDC CALCA MKNK1 HOXA10 SOX6 PRKCE TCL1A TXK HEPH LPIN1 STUB1 NRG1 MLXIPL CSF3 BMP2 MMP1 UIMC1 GRK2 LDLR MEF2C SMAD1 DACT3 IFRD1 IGF2BP1 ATP8A2 HNRNPD TAC1 TRIB3 LGR5 ROCK2 TPM1 RASSF6 TAS1R3 TNF SIX5 ATIC NR2C2 PRKCH SIN3B ALPL ADAM10 PML TEAD2 COPS5 CELF1 ECSIT SLU7 RXRG ANLN CBX1 MRTFB F3 CHI3L1 HDAC2 UHRF2 SP2 AMBP ALDH1A1 SEMA7A FGF2 BRD4 FGFR4 MYB ITK LTBP1 ELANE ACTL6A SLC13A1 DNMT3B PDGFRA IKZF1 DDB2 SNAI1 HSP90AA1 LHX1 LCOR FGF8 CLDN6 JUP SRF GSK3B PSMD14 BMP7 ZNF217 MED14 CDCA7L CLOCK GSTP1 SREBF2 SUMO3 OGA KCNJ2 DMRT1 TYROBP SPP1 MUCL1 GHRH HOXB13 ATF4 INSIG1 TGFBR2 CDC42 RAC2 SDC2 PPRC1 PTGER4 STK3 CTSB TFE3 SOX1 RETNLB MEF2D KAT5 SMAD2 MECOM DDX17 TBX4 FA2H MSC NHERF2 FGF1 IL5 PLAC8 PTX3 TBX5 IL17B PPARGC1A KAT2A KCTD11 RBP1 FFAR3 ACVRL1 FOXK2 DAXX NR3C2 DUSP1 SMAD5 TSC2 PGR ARRB1 SPI1 JAK1 CCNE1 ABCB4 GPER1 ZEB1 RPS3 PTH CALR WNT5B FBXO32 CELA2A REN HNRNPA2B1 AR MIF ADRA1D FDFT1 PKN1 RXRB PLIN5 ACOX1 RETN PRKCZ NONO POLR2A CTNNB1 CNR1 KLF4 STK40 PLCG1 HOXB8 ACVR1B FST IGF1R GNA13 KMT5B AGPAT2 HOXB7 GNA12 FOXC2 APLN TBX21 IDH1 GATA3 PRDM16 RACK1 TGFB1I1 FRMD6 GPC6 CAMP GDF11 EPO MAP2K5 KLF16 C5 H2AZ1 MEN1 CAV1 PAX5 WT1 IRS1 JUN SMAD3 LGR4 RPE65 AKT1 GCNT1 NOTCH4 IGF2 IFI16 BIRC2 MEIS1 MAP3K3 PLAU CAT TP73 ARAF ERG ARID5B TLX1 GDNF ATF3 STAT1 MBD3 GNA15 CDX1 FGFR2 IRF6 HMGN1 SBDS UBE2I F2 SRC TCF12 BGN CXCL12 PRKCG WNT5A CCR1 MYZAP CDK9 IL1B SYK CYP1A2 APOA4 PPP5C ESR1 IL9 PTHLH ZIC1 PDE6B BCO1 NUMBL SCARB1 DYNLL1 FHL2 ZNF384 KAT7 CR1L PDPK1 VLDLR PIK3CA DCAF1 CTNNBIP1 MIB1 SGK1 SMARCC2 COL18A1 PRMT5 GNL2 S100A6 CST3 NDP PLCL1 TP63 PTGER2 NR1H2 IGF1 SOX3 CDK8 PRRX1 OPRK1 HR CDK4 MAML1 GH1 MAP3K5 NRIP1 VAMP7 SFN ARHGEF11 PTCH1 PRKDC CYP27B1 UGDH NR1D2 MAP2K7 SOX4 SRFBP1 YY1 QRFP INHBA JAK2 IFNB1 ATG7 MYH11 FOXO1 KCNK9 BAG6 FOLR1 LMNA MEF2A GDF9 SMARCA4 WNK4 PIAS4 LPCAT3 PCYT1A WNT7B KLF11 IGFBP5 TCP1 DKK1 RDH10 RET MUC1 TGFA NFATC1 HSF1 PITX2 PNPLA2 PBX1 BMP4 SMARCA2 YY2 TF BTK GABPB1 ACE2 TXN NFE2L2 ANGPT1 LEF1 PLAGL1 HIF1A PTTG1 STAT5A CTSG SAV1 GNRH1 TFRC ADCYAP1 SERPINE1 IL13 NGF ABCA1 STAR SNED1 NR1H3 GNAQ PDGFA CTLA4 MED1 LHX2 UTS2R MTOR TENM1 APOB SMAD7 FOXO3 FOXC1 SP3 MBNL1 ATP1A2 SAFB ID3 PLG HNRNPAB PURA PRKCD POU5F1 INHBB TCF21 HIF1AN SOD2 NTN4 PIK3R1 HLF TERF2IP TFAP2A CHADL FGF19 EDN3 FABP1 AIF1 IL11 SP1 ACKR3 MDM2 ENPP1 THPO MED28 FGF9 PRDM1 HAND1 IL17A GJA1 DNAJB4 DLX3 NOP58 BANP KITLG EP300 SHH LRP5 MZF1 FANCC RLN2 ASCL1 PF4 NKX2-3 LYL1 MITF FOXL2 DGKH ZIC2 EIF4G2 ALOX5 RELB UCP1 UPK3A SMURF2 POR RBL1 PRKG2 SH3KBP1 EPCAM NPPB SNCA HEXIM1 XPO1 SELPLG ZMIZ2 CASP1 FLI1 CINP KMT2A FNDC5 TRA2B HUS1 ATF1 PAEP E2F1 CIP2A TNFSF11 EIF3E TGM2 DRD2 LIPE MYOD1 LTK MAX NOS2 THRA EWSR1 ITGAV BDNF KLF5 NQO1 PKD1 TMSB4X SIAH2 TAF4B EREG ERBB4 MAPK1 ADRA1B NSD2 BOP1 BMPER UCHL1 PSEN1 XIAP HGF GATA6 SREBF1 POMC ELOA HDAC5 RAPGEF3 ESR2 IL10 HDAC1 CSF2 AREG EZH2 PTCHD4 ALDH1A2 SLC2A1 LMNB1 BAG1 ZUP1 WWC1 CCN2 PRAG1 RB1 AURKB ARNT KDM1A IL1RN BCO2 RBPJ CEBPA STAT3 ABL1 EFNA2 MAP3K1 LIMA1 AXIN1 SFRP4 KLF6 BTRC HOXC8 GMNN NCF1 SOX17 IGFBP1 CARM1 NKX3-2 PCYT2 RUNX1 MYBL2 TXNIP GRB10 EFNA5 STAT4 PRKCB BCOR HMGB2 AP2A1 H1-3 CDX2 PAX3 ZFP36 PURB SIAH1 HDAC4 U2AF2 APOA2 TBX2 FAF1 RARA ZFP57 HIC1 CIDEC PTGS2 NR2F2 CD38 HDAC9 CCL2 CHEK1 MMP9 NAB2 PSMD4 GAS1 MYD88 CHUK MAPK9 CYP1B1 PPARA TFF2 KRAS HNF1B IL3 BCL2L12 MTPN MYCN BCAS2 KLF10 ADM COL6A1 PPP1R14B CREM CCN1 LCAT PRL CLTC MYC KAT2B NEU1 TRAF6 HDAC6 SSRP1 SOAT1 H3C14 WNT3 NREP CAMK4 MAPKAPK2 LY6E PTEN CBX3 SRSF2 SPDEF TEAD1 TAF1 EGR2 KLF15 FFAR1 LPL CYBA KMT2D NF1 APC NFYA ATF6 MADD TNFRSF12A ENG KDM3A EDN1 CLDN2 SPRY2 PRKN DMTF1 PAX1 MAP2K6 PPP3CA KDM2B HNF1A RHOH BIRC3 HBP1 WNT10B SMARCD3 APBB1 RCAN1 OSCAR BCL2 CD28 PLAGL2 IL4R FOXM1 FSHB PROC DDX5 SOX7 BRD7 TFAP2C CLEC1B RIOX1 CDK2 CREB1 CLEC2D CTF1 LCN2 MSX2 PDGFC SLCO1C1 HS6ST2 INS FOXI1 CYP1A1 SPRY1 TRPC1 NCOR2 MECP2 SFTPA1 CEACAM1 SOD1 DDI2 EGF ZFYVE16 AGTR1 RACGAP1 VHL KRT14 ITGA5 FOXA2 PPARG CCT5 LTBR FOSL1 VEGFA GATA2 CD3E FBXW7 CXCR4 H1-2 CAST ATN1 TAF4 SLC2A4 FGFR3 FZD5 EGR1 GNB1 HSPB1 CEBPD FOXF2 CTBP1 EFNA3 CEBPB APOE HOXA13 NR4A3 BRCA1 ADORA2B LAMA2 MAPK8IP1 MED15 TMPRSS4 COL1A2 RELA EHF ZNF202 MYOG FLOT1 LRAT NR3C1 NCOA4 TAL1 PDX1 TBP RIPK2 S100A8 SATB2 TWIST1 SCAP E2F3 HOXD3 NGFR GHR NOX4 PRLR ZIC3 NOTCH1 OLFM2 RARG ESRRG MAP2K1 RASSF1 FZD8 FOXG1 PAX7 DYSF TFAP4 SLCO1B3 DMP1 HBEGF NPR1 BMP6 TCF4 RYK EDNRB CSF1R EN1 ETS1 SETD2 CNTF PTK2 IL17RA TCF3 ZNF451 GLIS2 NFKB1 ITGB1BP1 GREM1 OSTM1 PPP1R13L MLYCD NOG PLAG1 AIP MAPK14 WLS ADAM12 LRP1B SERPINF1 SMAD4 NCF4 XDH DGAT1 APP SRSF6 RNF31 CLDN7 PAPPA ADAR BMP1 MSI1 ETV5 KLF2 RGS4 NFYB NASP ATXN7 CBX7 CDKN2A CNDP2 ADAMTS1 LIPG LGALS3 GDF2 PDGFB HPSE SOCS3 CCL5 PI3 COX4I1 OLA1 FSHR NTRK2 ITGA3 NPC1 SEPTIN9 ABRA RNF2 TNFRSF1A STAT5B HDGF GAS7 RLN1 EFNA4 NCOA3 CITED1 FOS CBL PBX2 KDR BSG MAPT WNT3A RBM14 OTX2 GATA4 IGFBP4 ROCK1 PLN IL6 DYRK1A SPARC IL22 GATA1 CRTAP GATA5 GLI1 RLIM EOMES BMAL1 FGF21 VGLL3 DUSP5 THRB CASQ2 ELL FOXA1 PIAS2 MAP2K3 BIRC5 IL4 CSK PRKAA2 MTDH CASZ1 CD44 DNMT3A PTGFR SP100 TNIK BRD2 EPC1 MAPK8 HAS3 PLCL2 LEP ERBB3 SMTNL1 TNFSF12 NOD2 USF1 LIPC ZFPM1 RORA IL2 PTGS1 HSF4 FLT3LG IL7 BRCA2 TFF3 PPP2CA FABP4 FAS LAMC1 RPL23A IGFBP2 TGFB2 EPHB4 IGF2BP3 TERT ACSL5 PTPN11 KLF17 HRAS RHOA CDH2 VTN AGO3 ARHGDIG HRG HEY1 CLEC11A DNM2 ZNRF3 HHEX ADH1C LIMS1 NCOA1 TEX11 TTN LPXN HEY2 PPP1R13B GLI2 ZBTB16 CYP27A1 ACVR1 EPAS1 NAMPT IPMK CREBBP MBD2 RB1CC1 NMNAT1 S100A9 NKX2-1 BRMS1 IL1A ADRA1A TIMP1 SELP RPS6KB1 EFNA1 CD40LG CAV3 PKIA AGTR2 BSCL2 ETS2 ING1 RXRA SENP1 HTT PRKAG3 SDC4 PPARGC1B TWIST2 HSD11B1 DAG1 FOXD3 ACE MACROH2A1 TGFB3 GTF2I GNMT ROR2 CBFB CDK5R1 NR1H4 MYOC ESRRA ZFYVE9 MAPK3 TBX1 PRKG1 PPARD LSS SLC30A7 ANXA1 ECT2 F2RL1 TEAD4 FN1 ITGB1 IL10RA PPP1CA JMJD1C SPRY4 LOX DDX24 NFIC JAG1 NPFF LGI1 RAF1 HOXA7 BMPR1B MSI2 CALCR IL33 CAMK2N2 ABL2 NFKBIA CCDC80 MAP3K8 TGFBR1 NFYC DICER1 HMOX1 ETV4 YAP1 SOCS1 ATF2 IAPP HAND2 JAG2 CCN5 HNF4A DLL4 KLKB1 KCNIP3 SULF2 DACH1 CCND1 INSR OSM FOXF1 RARB TREM1 ONECUT1 PRKAA1 TEAD3 CDKN3 AGT SATB1 EGFR LRP6 HNRNPK IKBKB ATP7B ALOX15 RNASEH2B STK11 MLX SETD7 TCF7 NT5E ARID1B SOX2 GRP COMMD1 ING2 HMGA1 ACTG1 NKX3-1 COL1A1 ITGB3 SMARCB1 PRKCA SUPT16H SIRT1 CARD9 FEV IHH SP7 PRCP FOSB IL15 DCN CHTOP IL17F PROCR IFNG WWTR1 PDLIM2 NUMB HDAC3 IL6R APOA1 ATM PER1 GRB2 RUNX2 CDC73 CTNNAL1 KRT10 VDR ACVR1C NCOR1 MMP2 ACTC1 NDST2 FAM3B DGCR8 TRIM54 CDH11 NOTCH3 VCAM1 DMD KCNE3 MTM1 LGALS12

Column: jciinsight-5-141832-s136.xlsx-Sheet1-Gene
Caption: supplemental Table 6
Genes (46): ADAR CCDC88C UGGT1 FANCI FARSA IPO5 HCFC1 DIAPH1 OXCT1 RANBP2 SPAG9 EGFR FLII AHNAK2 PPP2R1A SCFD1 EIF2AK2 SLC25A5 HM13 ZYX RAD50 NUP188 EMC1 OXSR1 SMC1A SF1 XPNPEP1 WNK1 SEC23A PCNT DDX24 CD2AP RRP12 FKBP15 KIF11 MYBBP1A RSL1D1 OFD1 PUF60 PPP6R3 AIFM1 SPOUT1 CAPN2 HYOU1 PFAS ELP1
